Paper: PMC5116129
Gene lists read by software from the paper's tables and supplementary files (Rummagene). Names were converted to human gene symbols, whatever the organism studied; row order is not kept.

Column: 12861_2016_139_MOESM1_ESM.xls-down_adult_vs_foetus-Unnamed_18
Genes (418): AAMDC, AARD, ABL1, ACE2, ACKR3, ACTG1, ACTN1, ADAMTS9, AGAP1, AGPAT4, ALDH3B1, ALX3, AMACR, ANKRD10, ANKRD16, ANKRD36B, ANP32A, ANXA5, APTX, ARHGEF35, ARHGEF7, ARL5B, ASAP1, ASIC2, ASRGL1, ATE1, ATF2, ATOX1, ATP13A3, ATP2A1, ATP2B4, ATP5IF1, ATXN3, B3GALT1, BAZ1A, BAZ2B, BCL11A, BIN3, BIRC5, BMP8A, BNIP3, BRD3, BRINP3, C14orf180, C17orf75, C2orf81, CACNA1G, CADM1, CAPZB, CARD14, CBX5, CBY3, CCDC18, CCN2, CCND2, CCNJ, CD109, CD27, CDC42EP3, CDK14, CDK6, CELF2, CENPS-CORT, CENPV, CEP290, CEP295, CEP83, CFAP70, CHD2, CHURC1-FNTB, CLEC2D, CMIP, CNN3, CNOT2, CNTF, COG7, COLEC11, COX17, CRLF3, CTTNBP2NL, CUL4A, DAPK1, DCPS, DCST1, DEMA1, DENND10, DFFA, DIP2A, DIPK1B, DISC1, DLGAP1, DMKN, DNAH2, DNASE1, DNASE1L2, DPY19L3, DPY19L4, DR1, DSEL, ECE1, EEF2K, EFCAB13, EIF2AK3, EIF3J, EIF4ENIF1, EIF6, EMP2, EMSY, ENSA, EPB41L4A, EPN2, ERO1A, ESRP2, EXOSC10, EXT1, EYA4, EZR, FABP5, FAM184B, FARP1, FAS, FBXO24, FBXO38, FBXO46, FGF13, FKBP4, FMC1-LUC7L2, FOXK2, FOXN3, FOXP1, FPGT-TNNI3K, FRG1, FSIP1, FSIP2, FUBP3, FUS, G3BP1, GABPB1, GALNT7, GALNT9, GATA6, GLIS2, GLRX5, GMEB2, GNAS, GNG5, GNRHR, GORAB, GOSR2, GOT1, GRM3, GSK3B, GSTM4, GTF2H2C_2, H3C8, H4C15, HAND2, HEATR1, HHIP, HNRNPM, ID2, INTS6, ITCH, ITGA3, ITGA6, ITGA9, ITPRID2, ITPRIPL2, JMJD1C, KCNMB3, KCNQ5, KCNRG, KDM4C, KHDC1, KHDRBS2, KIF9, KLF6, KLHDC1, KLRC4-KLRK1, KPNA3, LDHA, LDLRAD4, LHFPL6, LMO7, LRR1, LRRC52, LRRC75A, LSS, LYPD1, LYZ, MAGI1, MAGI2, MAMDC2, MAP3K2, MARCHF11, MCF2L, MED13L, MEF2C, MEIS2, METTL4, METTL9, MICAL2, MICAL3, MICOS10, MLLT6, MMADHC, MORC3, MPC1, MSI1, MSRB3, MTURN, MUC20, MYH11, MYLK, MYO9A, N4BP2L2, NAV1, NAV2, NCAM1, NDST1, NOP14, NPIPB3, NPNT, NPPA, NR2E3, NR2F2, NR4A2, NR6A1, NRDC, NREP, NSD3, NSUN6, NT5C3A, OGG1, OR2A42, OR2A7, OR2C3, P3H2, PAIP2B, PAK3, PALM2AKAP2, PARD3, PAX8, PAXBP1, PBX2, PCBP1, PCGF3, PCMTD1, PDE4D, PDE4DIP, PDE5A, PDPK1, PEG3, PFN2, PHC3, PIK3CD, PITPNB, PKD1L3, PLEKHA7, PLS3, PMP22, POFUT2, POMT1, POPDC1, POPDC3, POU5F1, PREP, PRICKLE1, PRKACB, PRKAR2A, PRSS23, PSMA5, PSMD7, PSMG4, PSPC1, PTDSS2, PTGER3, PTPRD, PTPRG, PTPRK, QKI, RAB30, RAD51, RALBP1, RARA, RARRES2, RASSF8, RBBP6, RBL2, RBM38, RBM5, RBMS3, RBMX, RCC1, RCCD1, REV3L, RFPL1, RGL4, RGMB, RIPK2, RNF11, RNF139, RNF144A, RORA, RPAIN, RPS12, RSBN1L, RTN3, SAE1, SAT1, SBF2, SCAI, SCAMP1, SCG5, SEC24B, SEMA5A, SENP5, SERHL2, SFRP1, SIK3, SIPA1L1, SIVA1, SLC15A4, SLC16A1, SLC20A2, SLC22A23, SLC22A5, SLC24A5, SLC25A18, SLC2A1, SLC35E2B, SLC3A2, SLC9A3, SMN1, SND1, SNX10, SPDYE1, SPDYE3, SPIN2B, SPIN3, SPINK9, SPOPL, SREBF2, SRP14, SRSF1, SRSF2, SRSF3, ST7, STAB2, STAG2, STEAP1B, STX18, STX6, SUN2, SV2C, SVIL, SYT2, TBC1D24, TBC1D2B, TCTN2, TENM2, TES, TGFB2, THBS4, THY1, TIAL1, TIMM23B, TIPARP, TMEM123, TMEM161B, TMEM63A, TMEM64, TMEM72, TNFAIP8L2-SCNM1, TOMM6, TOX, TP73, TPD52L2, TPT1, TRAF3IP2, TRAF7, TRIM73, TRNAU1AP, TRRAP, TSPAN5, TTC12, TTC23, TTYH2, TUBA4A, UBR4, UPK3B, UPRT, USP17L3, USP3, VAMP7, VASH1, VCPKMT, WDFY3, WDR37, WDR74, WT1, XBP1, XKR6, XPA, XRRA1, YLPM1, ZBED3, ZBTB37, ZBTB46, ZFHX3, ZMIZ2, ZNF213, ZNF440, ZNF596, ZNFX1, ZRANB2, ZSCAN12, ZSWIM8

Column: 12861_2016_139_MOESM1_ESM.xls-up_adult_vs_foetus-Unnamed_18
Genes (411): ABCA3, ABHD2, ACTN1, ADAD2, ADAMDEC1, ADAMTS17, ADAMTS9, ADAT1, ADGRL2, AGAP1, AGPS, AHI1, AHR, AKAP1, ALG8, ANK1, ANKRD18A, ANXA2R, APOL3, ARHGEF25, ARHGEF26, ARHGEF28, ARHGEF7, ARRB1, ASAH1, ASB6, ASIC2, ATF6, ATP5MC2, BAALC, BASP1, BBOX1, BCDIN3D, BCL2L13, BIRC6, BLTP3B, BMP7, BNIP1, BRD2, C1RL, C1orf174, C21orf58, C6orf47, CACNA1C, CACNB4, CACNG2, CALCOCO1, CASTOR2, CATSPERB, CC2D2B, CCDC127, CCT6B, CD6, CDH13, CDIPT, CDK2, CDK2AP1, CDON, CELF3, CEP250, CFAP100, CFAP20DC, CFAP418, CHID1, CHLSN, CHMP6, CHST4, CIDEA, CIMAP1C, CLCN6, CLMN, CLPB, CLSTN2, CLSTN3, CNOT10, CNTFR, COL25A1, CORO1A, CROT, CSAD, CTAGE6, CTBP1, CTNNA2, CWF19L1, CYB5D2, CYP1B1, CYRIB, DBH, DBNDD2, DENND2B, DEXI, DIO3, DIPK1B, DISC1, DLG3, DPH6, DPP10, DPP3, DR1, DYNLRB2, EDEM2, EEF1A1, EFCAB13, EIF2B5, EIF4A1, EMX2, EPHA2, ERMAP, FAM20A, FAM228A, FBLN2, FBXL13, FERD3L, FEZF1, FGF14, FKBP14, FOXP4, FRMD6, FUT8, FZD4, GAD1, GALNT11, GALNT2, GMDS, GREB1L, GRID1, GRK3, GSTCD, H3-7, HAS2, HDAC2, HDAC7, HEXIM1, HID1, HIPK1, HIVEP3, HMMR, HNF1A, HNRNPLL, HOOK2, HOXA10, HOXA3, HOXA6, HOXB6, HOXC11, HOXC6, HOXD1, ID2, IDI1, IFFO1, IFITM3, INTS12, ISM1, ITGA9, ITGAD, ITGB1, IWS1, JAKMIP3, JMJD1C, KANSL3, KATNIP, KCNG1, KCNMA1, KCNN3, KDM4C, KHDC1, KIAA1671, KIF26B, KIRREL3, KLC2, KPNA5, KRABD2, KRT82, L3MBTL2, LAMA1, LCN6, LDHB, LINGO1, LITAF, LIX1L, LMCD1, LMNTD2, LRRC59, LRRN2, LSAMP, LTA4H, LY6E, LYPLAL1, LYVE1, MACC1, MAFG, MAGI2, MAMDC2, MARCHF4, MASP1, MATN1, MCM3AP, MID1IP1, MLEC, MMP19, MMP25, MOB2, MPP3, MRGPRF, MRPL49, MRPS30, MSI2, MUC20, MUC21, MYCN, MYO1D, NAA38, NCKAP5L, NECAP1, NFIA, NHS, NINJ2, NNT, NOL4L, NPSR1, NR2C2, NRXN2, NSUN5, NUP107, NUP62, OGFR, OR2A42, OR4F29, OR52B2, ORC2, OSBPL10, OSER1, P2RX5, PAK1, PARM1, PCBP1, PCDH15, PCDH9, PCOLCE, PDCD4, PDHB, PDLIM3, PDZD7, PDZRN3, PEA15, PELI3, PES1, PFKL, PHACTR2, PHC2, PI15, PITPNA, PLAGL1, PLCB1, PLCH1, PLCL2, PLD2, PLXNB3, PNPO, POLR1H, POU5F1, PPP1R16A, PRCD, PRKAG2, PRKCE, PRKCZ, PSD4, PTP4A2, PTPN14, PTPN3, PTPRB, RAB11FIP2, RAB6A, RABGAP1L, RASGRF2, RBM26, RCAN3, RECQL4, RFX3, RGL4, RHOBTB2, RIMBP2, RNF112, RNF144A, RNF217, RPH3AL, RPL26L1, RUNX1, RUVBL1, SAP30BP, SCAND3, SCAP, SCNN1D, SEMA5B, SERBP1, SERPINE1, SFRP4, SGMS1, SGSM3, SHANK2, SLC12A2, SLC16A12, SLC1A7, SLC25A1, SLC26A4, SLC30A8, SLC44A1, SLC47A1, SLC4A3, SLC7A4, SLCO4A1, SLCO5A1, SLIT3, SMARCC2, SMG6, SMIM2, SMPX, SNX31, SOCS2, SORBS2, SOX1, SOX2, SOX9, SPATA31D4, SPNS3, SPTBN5, SRGAP1, SRRM3, SRSF4, SSH2, SSTR5, ST3GAL5, STARD10, STEAP4, STIM2, STPG3, STX3, SUPT4H1, SYT13, SYT9, SZT2, TAL1, TAX1BP1, TCERG1L, TCF7, TECR, TENM2, TET1, TFAP2A, TFPT, THADA, THOC7, THRB, THTPA, THY1, TIPE3, TIRAP, TLR5, TLX3, TMEM132A, TMF1, TNFRSF10A, TP53I13, TP73, TPM1, TPT1, TRABD2B, TRDN, TRHDE, TRIM16, TRIM39, TRPM3, TSPAN33, TTC28, TTC34, TTN, TTYH2, TUB, TXNDC12, UBE2V1, UNC5B, UROD, VPS13A, VPS52, VPS53, VWA5B1, VWC2L, WARS2, WASHC1, WDR81, WDR86, WEE2, WNT11, WWTR1, XXYLT1, YPEL3, YY1, ZBED3, ZBTB47, ZFAND2A, ZFTA, ZMAT3, ZNF219, ZNF23, ZNF512B, ZNF536, ZNF544, ZNF592, ZNF593, ZNF608, ZNF652

Column: 12861_2016_139_MOESM2_ESM.xls-up_foetus_vs_adult-Unnamed_8; 12861_2016_139_MOESM2_ESM.xls-down_adult_vs_fetal-Unnamed_8
Genes (1394): ABCB4, ABCC5, ABCF1, ABHD17B, ABI1, ABL2, ABRAXAS2, ACADL, ACOT9, ACTG1, ACTN1, ACVR2B, ACYP1, ADAM21, ADAMTS9, ADAMTSL1, ADAMTSL3, ADCK2, ADD3, ADM5, ADRB2, ADSS2, AFAP1L1, AFMID, AGBL5, AGL, AGR2, AHCY, AHSP, AIF1L, AK2, AKAP12, AKAP9, AKR1A1, ALB, ALCAM, ALYREF, AMHR2, ANK2, ANKFY1, ANKRD10, ANKRD11, ANKRD18A, ANKRD27, ANLN, ANO2, ANP32A, ANTXR1, ANXA5, AP1M1, AP1S2, APAF1, APC, APOE, APTX, AQP1, AQP10, ARG2, ARGLU1, ARHGAP11A, ARHGAP11B, ARHGAP42, ARHGEF3, ARID1B, ARID3B, ARID4B, ARID5B, ARL17A, ARL6IP1, ARL9, ARMC8, ARMCX6, ARSJ, ASB11, ASB3, ASCC1, ASPH, ASPN, ASPRV1, ASTN1, ATAD2, ATF2, ATL2, ATP1A1, ATP2B1, ATP6V1E2, ATRX, AURKA, AVPI1, AZI2, AZIN1, BACE2, BAMBI, BAX, BBS10, BBS7, BCCIP, BCKDHB, BDKRB1, BEX1, BEX2, BEX4, BFAR, BIRC5, BLMH, BMP5, BMP7, BNIP3, BOD1, BORA, BPHL, BPNT1, BPTF, BRD8, BRINP3, BRK1, BRWD1, BTG3, BUB1, BUB1B, BUB3, BUD31, C17orf100, C1orf35, C3orf52, C3orf62, C6orf62, C7, C8orf48, C9orf40, CA14, CACNB1, CACNB2, CADM1, CADPS2, CALCRL, CALML4, CAMK2D, CAMLG, CAMP, CANX, CASP6, CAT, CATSPER2, CBFB, CCAR1, CCDC112, CCDC138, CCDC152, CCDC160, CCDC181, CCDC28B, CCDC34, CCDC77, CCDC8, CCDC85B, CCDC88A, CCL3L1, CCNA1, CCNA2, CCNB1, CCNB1IP1, CCNB2, CCNE2, CCNG1, CCNG2, CCNL2, CCP110, CCT3, CCT5, CCT7, CD248, CDC14B, CDC42EP3, CDC5L, CDCA2, CDCA7L, CDK1, CDK17, CDK3, CDK6, CDKN3, CDS1, CDT1, CENPA, CENPH, CENPK, CENPL, CENPN, CENPQ, CENPS-CORT, CENPU, CENPW, CEP135, CEP43, CEP57, CEP68, CEP78, CEPT1, CERS1, CERS5, CFAP44, CFAP96, CFC1, CFDP1, CGB1, CHAF1B, CHCHD6, CHEK2, CHIC2, CHKA, CHML, CHST2, CISD2, CKAP2, CKLF, CKS1B, CKS2, CLC, CLEC2D, CLHC1, CLIC4, CLK1, CLK4, CMKLR2, CMTM3, CMTM6, CNOT11, CNRIP1, CNST, CNTLN, CNTN4, CNTROB, COG6, COIL, COL13A1, COL1A1, COL1A2, COL3A1, COL4A5, COX6A1, COX7A2L, CPNE5, CPOX, CPSF3, CPT1A, CPT1B, CRABP2, CRACR2B, CRIP1, CRIPTO, CRLF3, CSF2RA, CSNK1D, CSNK1G3, CSNK2A2, CSTF3, CSTPP1, CTCF, CTHRC1, CTNNA1, CTNNA3, CTNND1, CTSC, CXADR, CXCR4, CXXC4, CYB5B, CYP20A1, CYRIB, DAZAP1, DCK, DCLRE1C, DCTN4, DDAH2, DDIAS, DDX18, DDX23, DDX39A, DDX39B, DDX46, DDX55, DEFA1B, DEFA3, DEFA4, DEK, DENND5A, DENR, DEPDC1, DEPDC1B, DESI2, DFFA, DHRS3, DHX40, DIABLO, DIPK1C, DKC1, DLC1, DLGAP5, DLK1, DMKN, DMRTC1B, DNAAF2, DNAAF4, DNAH14, DNAJC1, DNAJC17, DNM1L, DNMT1, DOT1L, DPY19L4, DPY30, DSC3, DSCC1, DSN1, DTYMK, DUSP10, DUSP12, DUSP5, DYNLT2B, EBLN2, ECHDC3, EDN1, EED, EEF1A1, EEF1A2, EEF1D, EFCAB11, EFHC1, EGLN2, EGLN3, EHBP1, EID3, EIF2AK2, EIF3D, EIF3L, EIF4E2, EIF4ENIF1, EIF5A2, ELANE, ELF2, ELK4, ELN, EMP3, ENDOV, ENO1, ENO3, ENOSF1, ENOX1, ENPEP, EPB41L4A, EPC2, EPG5, EPOP, ERBIN, ERCC3, ERGIC3, ERH, ERI2, ERICH5, ERO1A, ERP29, ESCO2, ESRP1, ESRRB, EWSR1, EXD2, EXOC1, EXTL2, FAAP20, FABP1, FAM110B, FAM133B, FAM13C, FAM161A, FAM216A, FAM32A, FAM43A, FAM89B, FANCD2, FANCG, FANCI, FANCL, FARP1, FBL, FBLIM1, FBLN1, FBXO33, FGF18, FGF2, FGF5, FIRRM, FKBP11, FKBP15, FKBP7, FKBPL, FN1, FNBP1, FNDC4, FOLH1, FOS, FOXD3, FOXJ3, FOXK1, FOXS1, FRAS1, FRAT2, FRZB, FUBP1, FUS, FYN, FZD1, FZD10, FZD2, FZD6, GAB1, GABPB1, GABRB1, GALE, GASK1B, GATA4, GATAD1, GATAD2B, GCA, GCNT2, GDI2, GEMIN8, GFPT2, GGA2, GID8, GIT2, GJA1, GLI1, GLIPR2, GLOD5, GMCL1, GMNN, GMPS, GNA11, GNAI3, GNG8, GOLGA6L10, GOLGA6L4, GOLGA8A, GOLIM4, GOLM2, GOLPH3, GOPC, GORAB, GPAT4, GPBP1L1, GPC3, GPM6B, GPR19, GPSM2, GPX7, GPX8, GRK4, GRK5, GRK6, GSDMB, GTF3C4, GYPA, GYPB, H1-10, H2AX, H2AZ1, H2BC9, H3-3B, H3C12, H3C4, H3C8, H4C11, H4C12, H4C3, HACD3, HADHA, HAUS1, HAUS3, HAUS4, HAUS8, HBA1, HBE1, HBG1, HBG2, HBZ, HDAC1, HDAC2, HDAC5, HDAC8, HDHD2, HDHD3, HEBP1, HECW2, HENMT1, HERC4, HILPDA, HINFP, HIVEP1, HMBOX1, HMGB2, HMGN2, HMGN5, HMSD, HNMT, HNRNPA0, HNRNPA1, HNRNPAB, HNRNPD, HNRNPH3, HNRNPM, HNRNPR, HOPX, HP1BP3, HPDL, HPS1, HPS4, HPX, HS2ST1, HSDL1, HSPA13, HSPA1B, HSPD1, HYI, HYLS1, ID1, ID4, IER5L, IFI16, IFNGR2, IFT20, IFT38, IFT52, IFT56, IFT80, IGBP1, IGF2BP2, IGFALS, IGFBP3, IKBIP, IL10RB, IL11RA, IL33, ILF3, IMPDH2, ING2, ING4, INPP4B, IP6K2, IPO5, IPO7, IQCB1, IRAK1BP1, IREB2, IRX2, ITGAV, ITGB1, ITPA, ITPR1, ITSN2, JADE1, JAGN1, JPT1, KANSL1L, KBTBD12, KBTBD2, KCNA4, KCNMB4, KCNQ2, KCTD11, KCTD15, KDM1A, KDM2A, KDM4C, KDM5B, KHDRBS1, KIDINS220, KIF11, KIF18A, KIF20A, KIF20B, KIF21A, KIF23, KIF26B, KIF5B, KLF3, KLF6, KLF7, KLHDC3, KLHL20, KLHL29, KLHL4, KNSTRN, KPNA2, KPNA3, KRABD2, KRABD4, KRTDAP, L3MBTL1, LAMA2, LAMA4, LAMB1, LARP1B, LCORL, LDB2, LDHA, LDOC1, LEPR, LEPROTL1, LETMD1, LIN7A, LIN9, LIX1L, LMCD1, LMNB2, LMO4, LNPEP, LNPK, LNX2, LOC389831, LRCH3, LRFN5, LRIF1, LRR1, LRRC17, LRRC49, LRRC70, LRRFIP1, LRRTM1, LSM7, LTBP1, LUC7L, LXN, LYZ, MACROH2A1, MAD2L1, MAGEH1, MAGI1, MAGI3, MAN1A1, MANBA, MAP2K6, MAP3K2, MAP3K7, MAP4K4, MAP4K5, MAPK1, MAPRE2, MARCHF6, MARCHF7, MASTL, MAX, MBOAT2, MCM5, MCM7, MED12, MEF2A, MEIS1, MEIS2, MEIS3, MFSD6L, MGAT4C, MIA3, MIB2, MID1, MIF, MINDY3, MIS18A, MKRN3, MND1, MORC4, MPPED2, MRNIP, MROH7, MS4A3, MSH5, MSL2, MST1, MST1R, MT1G, MTERF4, MTF2, MTMR11, MTUS1, MXD3, MXI1, MYG1, MYL4, MYL7, MYLIP, MYO1B, MYOCD, MYOM1, MZT1, N4BP2L1, N4BP2L2, NAALAD2, NACA2, NACAD, NAP1L4, NASP, NBPF1, NBPF10, NBPF15, NCAPD2, NCAPG, NCAPH2, NCK1, NCOR1, NDC80, NDEL1, NDUFB4, NEDD1, NEIL3, NEK2, NEK3, NEMF, NEMP1, NFATC3, NFE2, NFYC, NGDN, NGFR, NHLRC1, NHLRC3, NIN, NIPA2, NKAPD1, NLE1, NME1, NME2, NMU, NOB1, NOG, NONO, NOP14, NOP53, NOP56, NOSIP, NOVA1, NPC2, NPL, NPM1, NPPA, NPPB, NPY5R, NR2C1, NRARP, NRAS, NRBP1, NRDC, NREP, NRK, NRN1, NSD3, NT5C, NTMT2, NTN4, NTS, NUCKS1, NUDCD2, NUDT1, NUDT11, NUDT5, NUF2, NUP85, NUSAP1, NUTF2, OAZ2, ODF2L, OFD1, OGA, OGDH, OGG1, OGN, OIP5, OIT3, OR2B6, OSBPL9, OTULIN, OXER1, OXNAD1, OXR1, P2RX4, P4HA1, PA2G4, PAAF1, PABIR2, PABIR3, PABPC4L, PAF1, PAGR1, PAICS, PANK2, PARD3, PARP2, PAWR, PAXBP1, PBK, PCBP2, PCDHGB7, PCGF2, PCGF3, PCLAF, PCNP, PCNX4, PDCD4, PDCD7, PDCL, PDE1C, PDE7A, PDIA6, PDLIM4, PDLIM7, PECAM1, PF4, PF4V1, PFN2, PGAP1, PGLS, PGM5, PGRMC1, PHACTR2, PHF10, PHF14, PHF19, PHF20L1, PHF3, PHGDH, PHTF2, PIAS1, PIGL, PIGM, PIK3C3, PIMREG, PINLYP, PITPNB, PKD2, PKM, PKN2, PLAAT1, PLAC1, PLAUR, PLEKHF2, PLEKHG1, PLG, PLOD2, PLP2, PLPP5, PLS3, PML, PNN, PNPLA8, POC1A, POFUT4, POGLUT2, POGZ, POLE4, POLR1C, POLR1D, POLR1E, POLR1F, POLR2B, POMT1, POMZP3, PON3, POPDC3, POSTN, POU5F1B, PPBP, PPFIA2, PPIAL4A, PPIC, PPIE, PPM1B, PPP1CA, PPP1R12B, PPP1R14B, PPP1R14C, PPP1R3C, PPP2R2B, PPP4R2, PPP4R3A, PPP4R3B, PRB3, PRC1, PRCP, PRELID2, PRELID3B, PREP, PRG2, PRIM1, PRKACB, PRMT1, PRMT2, PRMT5, PROS1, PROX1, PRP4K, PRPF8, PRPSAP2, PRRC2C, PRSS23, PRXL2A, PSAT1, PSIP1, PSMD4, PSMD5, PSME1, PSME3IP1, PTGER3, PTHLH, PTMS, PTN, PTPMT1, PTPN12, PTTG1, PTTG1IP, PTTG2, PUDP, PUM1, PURB, PURG, PWP1, PYGL, QPCT, QPRT, QRFPR, RAB13, RAB31, RAB3IP, RAB40AL, RAB5A, RAD51, RAD51AP1, RAD51C, RAD54B, RAI14, RALY, RAMP2, RANBP1, RANBP9, RAP1B, RAP1GDS1, RAP2A, RAPGEF6, RARB, RASA2, RASA4, RASL11B, RBBP8, RBM12B, RBM24, RBM3, RBM4, RBM41, RBMS3, RBMX, RBP1, RBP7, RCBTB1, RDM1, RDX, REEP3, RFC2, RFC4, RFC5, RFXANK, RGS18, RHAG, RHCE, RHD, RHOBTB3, RHOXF1, RIBC2, RIMBP3C, RINT1, RNASE2, RNASE3, RNASEH2A, RNASEH2B, RND3, RNF113A, RNF138, RNF149, RNF175, RNF2, RNFT2, ROCK1, ROR1, RPA4, RPIA, RPL10, RPL10A, RPL13, RPL14, RPL15, RPL18, RPL18A, RPL22, RPL23A, RPL28, RPL31, RPL35, RPL39L, RPL41, RPL6, RPL7L1, RPL8, RPLP0, RPRD2, RPS17, RPS8, RPS9, RRAGB, RRM1, RRM2, RSBN1, RSF1, RSL24D1, RSRC2, RSRP1, RSU1, RTN3, RTN4, RUMY4, RUVBL2, RYBP, RYK, S100A12, S100A8, S100A9, S100P, S100PBP, S1PR4, SACK1D, SAE1, SAMTOR, SAP30, SAPCD1, SASS6, SBF2, SBNO1, SCAF8, SCAMP1, SCAND1, SCARA3, SCG5, SCLT1, SEC14L1, SECISBP2L, SEH1L, SENP7, SEPTIN10, SEPTIN11, SEPTIN6, SEPTIN7, SERPINE2, SERPINI1, SFN, SFPQ, SGCE, SGO1, SGO2, SH3BGR, SHC1, SHCBP1, SHOC2, SHPRH, SIAH2, SIPA1L2, SKA2, SKA3, SLC16A1, SLC18B1, SLC25A15, SLC25A17, SLC25A24, SLC25A37, SLC25A5, SLC25A6, SLC2A1, SLC2A8, SLC35A5, SLC35D2, SLC38A1, SLC38A6, SLC45A2, SLC6A8, SLC8A1, SLCO3A1, SLF2, SLIT3, SLITRK6, SMAD4, SMARCA1, SMARCA2, SMARCAD1, SMC3, SMIM15, SMIM43, SMU1, SNAI2, SNAP23, SNAP47, SNCA, SNRPB, SNRPD1, SNRPD2, SNRPE, SNTA1, SNX14, SNX6, SNX7, SOCS2, SOCS6, SORBS1, SORBS2, SOWAHC, SOWAHD, SOX12, SOX3, SOX4, SPA17, SPARC, SPATA22, SPATS2, SPC25, SPDL1, SPEF2, SPIN1, SPIN4, SPINT2, SPIRE1, SPP1, SRD5A1, SRP68, SRP72, SRPX, SRSF1, SRSF10, SRSF11, SRSF12, SRSF2, SRSF5, SRSF9, SS18L2, SSPN, SSR2, SSRP1, ST6GAL2, ST7, ST7L, STAC3, STAG1, STAG2, STAP2, STARD3NL, STARD4, STAT4, STIM2, STING1, STK39, STMN1, STOM, STOX1, STRBP, STRIP2, STX2, STX5, STX6, SULF2, SULT1C4, SULT1E1, SUMO4, SUOX, SUPT16H, SUPT3H, SUV39H2, SUZ12, SYNCRIP, SYTL2, TACC3, TADA2A, TAF1A, TAF1D, TAF1L, TARS3, TAS2R20, TASP1, TATDN2, TBC1D8, TCEA1, TCEA3, TCEAL7, TCEANC2, TCF3, TDRP, TESMIN, TFPI, TFPI2, TGIF1, THBS2, THOC1, THOC6, TIA1, TLNRD1, TMCO4, TMED2, TMEFF2, TMEM161B, TMEM163, TMEM170A, TMEM184C, TMEM185A, TMEM200C, TMEM229A, TMEM260, TMEM44, TMEM45A, TMEM65, TMEM71, TMEM87A, TMEM91, TMEM98, TMOD3, TMSB10, TMSB15A, TNFAIP8, TNKS, TNNI1, TNNT3, TOP2A, TP53BP1, TPCN2, TPGS2, TPX2, TRA2B, TRAM1L1, TRDN, TRIM23, TRIM33, TRIM36, TRIM5, TRIP13, TRMT13, TRO, TROAP, TSPAN3, TSPAN4, TSPAN5, TSPAN6, TSSK3, TSTD1, TTC17, TTC32, TTC38, TTC8, TTK, TTYH3, TUBA1C, TUBB3, TUBB4B, TULP3, TUSC3, TWSG1, TXNDC5, TYMS, UBA3, UBE2C, UBE2Q2, UBE2S, UBE2T, UBE3D, UBR1, UBTD2, UBXN1, UBXN2B, UBXN4, UCK2, UCN, UFL1, UGGT2, UHRF2, ULK2, UMPS, UPF2, UPF3A, UPRT, USP1, USP28, USP33, USP36, USP4, USP47, UTY, VCAN, VCX2, VCX3A, VCX3B, VEGFA, VEZT, VIRMA, VKORC1, VPS13B, VPS35L, VPS53, VWA5A, WAC, WASF2, WDR19, WDR33, WDR41, WDR54, WHR1, WIPI2, WNT11, WRNIP1, WSB1, XPA, XPNPEP1, XPO1, XRCC6, XRN2, YAP1, YIF1B, YIPF5, YPEL1, YTHDC1, YWHAE, YWHAH, ZBED11, ZBED8, ZBTB1, ZBTB35, ZC2HC1A, ZC3H14, ZC4H2, ZCCHC17, ZDHHC16, ZDHHC17, ZDHHC2, ZFAND1, ZFP91, ZFX, ZHX2, ZMYM1, ZMYM5, ZMYND8, ZNF100, ZNF141, ZNF197, ZNF22, ZNF254, ZNF280D, ZNF281, ZNF292, ZNF345, ZNF429, ZNF430, ZNF431, ZNF436, ZNF439, ZNF492, ZNF521, ZNF528, ZNF534, ZNF544, ZNF552, ZNF555, ZNF573, ZNF577, ZNF608, ZNF610, ZNF654, ZNF672, ZNF675, ZNF700, ZNF701, ZNF714, ZNF726, ZNF737, ZNF76, ZNF766, ZNF789, ZNF83, ZNF830, ZNF880, ZNF93, ZNF98, ZRANB3, ZSCAN16, ZSCAN9, ZXDC
